Paper: PMC3599072
Gene lists read by software from the paper's tables and supplementary files (Rummagene). Names were converted to human gene symbols, whatever the organism studied; row order is not kept.

Column: 1743-422X-10-61.nxml--Unnamed_0
Caption: were affected by all OPV tested revealed a statistically significant (Bonferroni-corrected group p-value = **1**)  Induction of EGF family members and genes involved in regulation of MAPK activity by CPXV, MPXV and VACVMAPK activityDUSP6EGR1EGR2IL4RLIFSPRY1SPRY2SPRY4SPRED1SPRED2bothErbB pathwayEREGHBEGFPRKCB
Genes (13): PRKCB, EGR2, LIF, SPRED1, SPRED2, SPRY1, SPRY4, DUSP6, SPRY2, HBEGF, EGR1, IL4R, EREG
